Gene lists read by software from the paper's tables and supplementary files (Rummagene). Names were converted to human gene symbols, whatever the organism studied; row order is not kept.

Genes (14): COL22A1, CRYGN, CYP4F3, CYTL1, ERVMER34-1, GRIK5, HOXC8, HTR1E, IGLL1, MYT1, PAGE2, SIX3, TCL1A, TTYH1
Column: 12935_2021_Article_1774.nxml--Gene
Caption: expressed genes (DEGs) between the high TMB and low TMB groups, and the top **1**  The top 19 DEGs in UCECERVMER34-1CRYGNIGKV2OR22-4MYT1IGHV4-31SIX3PAGE2AC011008.2CYP4F3COL22A1GRIK5TTYH1TCL1AIGLV5-45HMGN2P6CYTL1HTR1EIGLL1HOXC8

Genes (1360): A2M, ABCC4, ACKR1, ACKR3, ACO1, ACTA1, ACTG1, ACVR1B, ACVR1C, ACVR2A, ACVR2B, ACVRL1, ADA2, ADAR, ADCYAP1R1, ADIPOQ, ADIPOR1, ADIPOR2, ADM, ADM2, ADRB1, ADRB2, ADRM1, AEN, AGER, AGRP, AGT, AGTR1, AGTR2, AHNAK, AIMP1, AKT1, AKT2, AKT3, ALB, AMBN, AMELX, AMH, AMHR2, ANGPT1, ANGPT4, ANGPTL1, ANGPTL2, ANGPTL3, ANGPTL4, ANGPTL5, ANGPTL6, ANGPTL7, ANOS1, ANXA6, AP3B1, APLN, APLNR, APOBEC3A, APOBEC3C, APOBEC3F, APOBEC3G, APOBEC3H, APOD, APOH, APOM, AQP9, AR, ARAF, AREG, ARG2, ARRB1, ARTN, AVP, AVPR1A, AVPR1B, AVPR2, AZU1, B2M, BACH2, BCL10, BCL3, BDNF, BECN1, BID, BIRC5, BLNK, BMP1, BMP10, BMP15, BMP2, BMP3, BMP4, BMP5, BMP6, BMP7, BMP8A, BMP8B, BMPR1A, BMPR1B, BMPR2, BPHL, BPI, BPIFA1, BPIFA2, BPIFA3, BPIFB1, BPIFB2, BPIFB3, BPIFB4, BPIFB6, BPIFC, BRAF, BRD8, BST2, BTC, BTK, C3, C3AR1, C5, C5AR1, C5AR2, C8G, CACYBP, CALCA, CALCB, CALCR, CALCRL, CALR, CAMP, CANX, CARD11, CASP3, CAT, CBL, CBLB, CBLC, CCK, CCL1, CCL11, CCL13, CCL14, CCL15, CCL16, CCL17, CCL18, CCL19, CCL2, CCL20, CCL21, CCL22, CCL23, CCL24, CCL25, CCL26, CCL27, CCL28, CCL3, CCL3L1, CCL3L3, CCL4, CCL4L1, CCL4L2, CCL5, CCL7, CCL8, CCN1, CCN2, CCR1, CCR10, CCR3, CCR4, CCR5, CCR6, CCR7, CCR8, CCR9, CCRL2, CD14, CD19, CD1A, CD1B, CD1C, CD1D, CD1E, CD209, CD22, CD244, CD247, CD28, CD320, CD3D, CD3E, CD3G, CD4, CD40, CD40LG, CD48, CD70, CD72, CD74, CD79A, CD79B, CD81, CD86, CD8A, CD8B, CDC42, CDH1, CDK4, CDNF, CELA1, CER1, CETP, CGA, CGB1, CGB2, CGB5, CGB7, CGB8, CHGA, CHGB, CHIT1, CHP2, CHUK, CIITA, CKLF, CLCF1, CLDN4, CLEC11A, CLEC4M, CMA1, CMKLR1, CMTM1, CMTM2, CMTM3, CMTM4, CMTM5, CMTM6, CMTM7, CMTM8, CNTF, CNTFR, COLEC10, COLEC12, CORT, CR2, CRABP1, CRABP2, CREB1, CRH, CRHR1, CRHR2, CRIM1, CRIPTO, CRIPTO3, CRLF1, CRLF2, CRLF3, CRP, CSF1, CSF1R, CSF2, CSF2RA, CSF2RB, CSF3, CSF3R, CSH1, CSH2, CSHL1, CSK, CSPG5, CSRP1, CST4, CTF1, CTLA4, CTSB, CTSE, CTSG, CTSL, CTSS, CX3CL1, CX3CR1, CXCL1, CXCL10, CXCL11, CXCL12, CXCL13, CXCL14, CXCL16, CXCL17, CXCL2, CXCL3, CXCL5, CXCL6, CXCL8, CXCL9, CXCR2, CXCR3, CXCR4, CXCR5, CXCR6, CYBB, CYLD, CYSLTR1, CYSLTR2, DAXX, DCD, DCK, DDX17, DEFA1, DEFA3, DEFA4, DEFA5, DEFA6, DEFB1, DEFB103A, DEFB103B, DEFB104A, DEFB104B, DEFB105A, DEFB105B, DEFB106A, DEFB106B, DEFB107A, DEFB107B, DEFB108B, DEFB110, DEFB112, DEFB113, DEFB114, DEFB115, DEFB116, DEFB118, DEFB119, DEFB121, DEFB123, DEFB124, DEFB125, DEFB126, DEFB127, DEFB128, DEFB129, DEFB130A, DEFB131A, DEFB132, DEFB134, DEFB136, DEFB4B, DES, DHX58, DKK1, DLL4, DMBT1, DUOX1, DUOX2, EBI3, ECD, ECPAS, EDN1, EDN2, EDN3, EDNRA, EDNRB, EED, EGF, EGFR, EIF2AK2, ELANE, ELAVL1, ELN, ENG, EPGN, EPO, EPOR, EPPIN, ERAP1, ERAP2, EREG, ESM1, ESR1, ESR2, ESRRA, ESRRB, ESRRG, F2R, F2RL1, FABP12, FABP2, FABP3, FABP4, FABP5, FABP6, FABP7, FABP9, FAM3B, FAM3C, FAM3D, FAS, FASLG, FCER1G, FCGR2B, FCGR3A, FCGR3B, FCGRT, FCN2, FGA, FGF1, FGF10, FGF11, FGF12, FGF13, FGF14, FGF16, FGF17, FGF18, FGF19, FGF2, FGF20, FGF21, FGF22, FGF23, FGF3, FGF4, FGF5, FGF6, FGF7, FGF8, FGF9, FGFR1, FGFR2, FGFR3, FGFR4, FGFRL1, FGR, FIGNL2, FLT1, FLT3, FLT3LG, FLT4, FOS, FPR1, FPR2, FSHB, FSHR, FURIN, FYN, GAL, GALP, GALR2, GALR3, GAST, GBP2, GCG, GCGR, GDF1, GDF10, GDF11, GDF15, GDF2, GDF3, GDF5, GDF6, GDF7, GDF9, GDNF, GFAP, GH1, GH2, GHR, GHRH, GHRHR, GHRL, GHSR, GIP, GIPR, GKN1, GLP1R, GLP2R, GMFB, GMFG, GNAI1, GNLY, GNRH1, GNRH2, GNRHR, GPER1, GPHA2, GPHB5, GPI, GPR17, GPR32, GPR33, GRAP2, GRB2, GREM1, GREM2, GRK2, GRN, GRP, GSK3B, GUCA2A, GZMB, HAMP, HBEGF, HCK, HCST, HDAC1, HDGF, HDGFL3, HFE, HGF, HJV, HLA-A, HLA-B, HLA-C, HLA-DMA, HLA-DMB, HLA-DOA, HLA-DOB, HLA-DPA1, HLA-DPB1, HLA-DQA1, HLA-DQA2, HLA-DQB1, HLA-DRA, HLA-DRB1, HLA-DRB3, HLA-DRB4, HLA-DRB5, HLA-E, HLA-F, HLA-G, HMGB1, HMOX1, HNF4A, HNF4G, HRAS, HRG, HSP90AA1, HSP90AB1, HSPA1A, HSPA1B, HSPA1L, HSPA2, HSPA4, HSPA5, HSPA6, HSPA8, HTN1, HTN3, HTR1A, HTR3A, HTR3B, HTR3C, HTR3D, HTR3E, IAPP, ICAM1, ICAM2, ICOS, IDO1, IFI30, IFIH1, IFITM1, IFNA1, IFNA10, IFNA13, IFNA14, IFNA16, IFNA17, IFNA2, IFNA21, IFNA4, IFNA5, IFNA6, IFNA7, IFNA8, IFNAR1, IFNAR2, IFNB1, IFNE, IFNG, IFNGR1, IFNGR2, IFNK, IFNL1, IFNL2, IFNL3, IFNLR1, IFNW1, IGF1, IGF1R, IGF2, IGF2R, IGH, IGK, IGL, IKBKB, IKBKE, IKBKG, IL10, IL10RA, IL10RB, IL11, IL11RA, IL12A, IL12B, IL12RB1, IL12RB2, IL13, IL13RA1, IL13RA2, IL15, IL15RA, IL16, IL17A, IL17B, IL17C, IL17D, IL17F, IL17RA, IL17RB, IL17RC, IL17RD, IL17RE, IL18, IL18R1, IL18RAP, IL19, IL1A, IL1B, IL1R1, IL1R2, IL1RAP, IL1RN, IL2, IL20, IL20RA, IL20RB, IL21, IL21R, IL22, IL22RA1, IL22RA2, IL23A, IL23R, IL24, IL25, IL26, IL27, IL27RA, IL2RA, IL2RB, IL2RG, IL3, IL31, IL31RA, IL32, IL33, IL33R, IL34, IL36A, IL36B, IL36G, IL36R, IL36RN, IL37, IL38, IL3RA, IL4, IL4R, IL5, IL5RA, IL6, IL6R, IL6ST, IL7, IL7R, IL9, IL9R, ILK, INHA, INHBA, INHBB, INHBC, INHBE, INPP5D, INS, INS-IGF2, INSL3, INSL4, INSL5, INSL6, INSR, IREB2, IRF1, IRF3, IRF5, IRF7, IRF9, ISG15, ISG20, ISG20L2, ITGAL, ITGAV, ITGB2, ITK, JAG1, JAG2, JAK1, JAK2, JUN, JUND, KCNH2, KDR, KIR2DL1, KIR2DL2, KIR2DL3, KIR2DL4, KIR2DL5A, KIR2DS1, KIR2DS3, KIR2DS4, KIR2DS5, KIR3DL1, KIR3DL2, KIR3DL3, KITLG, KL, KLKB1, KLRC1, KLRC2, KLRC3, KLRC4, KLRD1, KLRK1, KNG1, KRAS, LACRT, LALBA, LANCL1, LAT, LBP, LCK, LCN1, LCN10, LCN12, LCN15, LCN2, LCN6, LCN8, LCN9, LCNL1, LCP2, LEAP2, LECT2, LEFTY1, LEFTY2, LEP, LEPR, LGMN, LGR4, LGR5, LGR6, LHB, LHCGR, LIF, LIFR, LILRB3, LIMS1, LMBR1, LMBR1L, LOC102724971, LOC105379528, LPA, LRP1, LRSAM1, LTA, LTB, LTB4R, LTB4R2, LTBP1, LTBP2, LTBP3, LTBP4, LTBR, LTF, LYN, LYZ, MALT1, MANF, MAP2K1, MAP2K2, MAP3K14, MAP3K8, MAPK1, MAPK14, MAPK3, MAPK8, MAPT, MARCO, MASP1, MASP2, MAVS, MBL2, MC1R, MC2R, MC3R, MC4R, MCHR1, MCHR2, MDK, MET, MIA, MICA, MICB, MIF, MLN, MLNR, MMP12, MMP9, MPL, MPO, MR1, MSR1, MSTN, MTNR1A, MTNR1B, MUC4, MUC5AC, MX1, MX2, MYDGF, NAMPT, NCK1, NCK2, NCOR2, NCR1, NCR2, NCR3, NDP, NDRG1, NEDD4, NENF, NEO1, NFAT5, NFATC1, NFATC2, NFATC3, NFATC4, NFKB1, NFKBIA, NFKBIB, NFKBIE, NFKBIZ, NFYA, NFYB, NFYC, NGF, NGFR, NLRX1, NMB, NMBR, NOD1, NOD2, NODAL, NOS1, NOS2, NOX1, NOX3, NOX4, NOX5, NPFF, NPPA, NPPB, NPPC, NPR1, NPR3, NPY, NR0B1, NR0B2, NR1D1, NR1D2, NR1H2, NR1H3, NR1H4, NR1I2, NR1I3, NR2C1, NR2C2, NR2E1, NR2E3, NR2F1, NR2F2, NR2F6, NR3C1, NR3C2, NR4A1, NR4A2, NR4A3, NR5A1, NR5A2, NR6A1, NRAS, NRG1, NRG2, NRG3, NRG4, NRP1, NRP2, NRTN, NTF3, NTF4, NTS, NUDT6, OAS1, OASL, OBP2A, OBP2B, OGFR, OGN, OLR1, OPRD1, OPRK1, OPRL1, OPRM1, ORM1, ORM2, OSGIN1, OSM, OSMR, OSTN, OXT, OXTR, PAEP, PAK1, PAK2, PAK3, PAK4, PAK5, PAK6, PCSK1, PCSK2, PDCD1, PDF, PDGFA, PDGFB, PDGFC, PDGFD, PDGFRA, PDGFRB, PDGFRL, PDIA2, PDIA3, PDK1, PDYN, PENK, PF4, PF4V1, PGC, PGF, PGLYRP1, PGLYRP2, PGLYRP3, PGLYRP4, PGR, PGRMC2, PI15, PI3, PIK3CA, PIK3CB, PIK3CD, PIK3CG, PIK3R1, PIK3R2, PIK3R3, PIK3R5, PLA2G2A, PLAAT4, PLAU, PLAUR, PLCG1, PLCG2, PLSCR1, PLTP, PLXNA1, PLXNA2, PLXNA3, PLXNA4, PLXNB1, PLXNB2, PLXNB3, PLXNC1, PLXND1, PMCH, PML, PMP2, PNOC, POMC, PPARA, PPARD, PPARG, PPBP, PPIA, PPP3CA, PPP3CB, PPP3CC, PPP3R1, PPP3R2, PPP4C, PPY, PRDX1, PRDX2, PRF1, PRKCA, PRKCB, PRKCG, PRKCQ, PRL, PRLH, PRLHR, PRLR, PROC, PROCR, PROK1, PROK2, PRTN3, PSMB8, PSMC1, PSMC2, PSMC3, PSMC4, PSMC5, PSMC6, PSMD1, PSMD10, PSMD11, PSMD13, PSMD14, PSMD2, PSMD3, PSMD4, PSMD5, PSMD6, PSMD7, PSMD8, PSME1, PSME2, PSME3, PSPN, PTAFR, PTGDR, PTGDR2, PTGDS, PTGER1, PTGER2, PTGER3, PTGER4, PTGFR, PTGS2, PTH, PTH1R, PTH2, PTH2R, PTHLH, PTK2, PTK2B, PTN, PTPN11, PTPN6, PTPRC, PTX3, PYY, QRFP, R3HDML, RABEP1, RABEP2, RAC1, RAC2, RAC3, RAET1E, RAET1G, RAET1L, RAF1, RARA, RARB, RARG, RASGRP1, RASGRP3, RBP1, RBP2, RBP4, RBP5, RBP7, REG1A, REG3G, RELA, RELB, RETN, RETNLB, RFX5, RFXANK, RFXAP, RHOA, RIGI, RLN1, RLN2, RLN3, RNASE2, RNASE3, RNASE7, RNASEL, ROBO1, ROBO2, ROBO3, RORA, RORB, RORC, RSAD2, RXFP1, RXFP2, RXFP3, RXRA, RXRB, RXRG, S100A1, S100A10, S100A11, S100A12, S100A13, S100A14, S100A16, S100A2, S100A3, S100A5, S100A6, S100A7, S100A7A, S100A8, S100A9, S100B, S100G, S100P, S100Z, S1PR1, S1PR2, SAA1, SAA2, SBDS, SCG2, SCGB3A1, SCT, SCTR, SDC1, SDC2, SDC3, SDC4, SECTM1, SEMA3A, SEMA3B, SEMA3C, SEMA3D, SEMA3E, SEMA3F, SEMA3G, SEMA4A, SEMA4B, SEMA4C, SEMA4D, SEMA4F, SEMA4G, SEMA5A, SEMA5B, SEMA6A, SEMA6B, SEMA6C, SEMA6D, SEMA7A, SEMG1, SEMG2, SERPINA3, SERPIND1, SFTPA1, SFTPA2, SFTPD, SH2D1A, SH2D1B, SH3BP2, SHC1, SHC2, SHC3, SHC4, SKIC2, SLC10A2, SLC11A1, SLC22A17, SLC29A3, SLC40A1, SLIT1, SLIT2, SLPI, SLURP1, SOCS1, SOCS3, SOD1, SORT1, SOS1, SOS2, SP1, SPAG11A, SPAG11B, SPINK5, SPP1, SRC, SST, SSTR1, SSTR2, SSTR5, STAB2, STAT1, STAT3, STC1, STC2, STING1, SYK, SYTL1, TAC1, TACR1, TAFA1, TAFA2, TAFA3, TAFA4, TAFA5, TANK, TAP1, TAP2, TAPBP, TAPBPL, TBK1, TCF7L2, TCHHL1, TEC, TEK, TFR2, TFRC, TG, TGFA, TGFB1, TGFB2, TGFB3, TGFBR1, TGFBR2, TGFBR3, THBS1, THPO, THRA, THRB, TIE1, TINAGL1, TK2, TKFC, TLR1, TLR2, TLR3, TLR4, TLR7, TLR8, TMPRSS6, TMSB10, TMSB15A, TMSB15B, TMSB4X, TMSB4Y, TNC, TNF, TNFAIP3, TNFRSF10A, TNFRSF10B, TNFRSF10C, TNFRSF10D, TNFRSF11A, TNFRSF11B, TNFRSF12A, TNFRSF13B, TNFRSF13C, TNFRSF14, TNFRSF17, TNFRSF18, TNFRSF19, TNFRSF1A, TNFRSF1B, TNFRSF21, TNFRSF25, TNFRSF4, TNFRSF6B, TNFRSF8, TNFRSF9, TNFSF10, TNFSF11, TNFSF12, TNFSF13, TNFSF13B, TNFSF14, TNFSF15, TNFSF18, TNFSF4, TNFSF8, TNFSF9, TOR2A, TPM2, TPT1, TRAF3, TRH, TRHR, TRIM22, TRIM27, TRIM5, TRPC4AP, TSHB, TSHR, TSLP, TUBB3, TXK, TXLNA, TYK2, TYMP, TYROBP, UBR1, UBXN1, UCN, UCN2, UCN3, ULBP1, ULBP2, ULBP3, UMODL1, UNC93B1, UTS2, UTS2B, VAV1, VAV2, VAV3, VCAM1, VDR, VEGFA, VEGFB, VEGFC, VEGFD, VGF, VIM, VIP, VIPR1, VIPR2, VTN, WFDC2, WFIKKN1, WNT5A, XCL1, XCL2, XCR1, ZAP70, ZC3HAV1, ZC3HAV1L, ZYX
Column: 12935_2021_1774_MOESM3_ESM.xlsx-Sheet1-AZGP1
Caption: based on values in the log-rank test and Kaplan–Meier curve (P = 0.025, Fig. **3**)  Additional file 3. Related genes in immune cells

Paper: PMC7842022
